Gene lists read by software from the paper's tables and supplementary files (Rummagene). Names were converted to human gene symbols, whatever the organism studied; row order is not kept.

Genes (15): ETV6, JAK2, TP53, SETBP1, U2AF1, EZH2, NRAS, SF3B1, STAG2, DNMT3A, ASXL1, SRSF2, ZRSR2, TET2, RUNX1
Column: AH2018-2458679.nxml--Unnamed_0
Caption: the exception of del(5q) and SF3B1 which are mentioned in the classification [2, 3] (**Table 1**)  Common gene mutations in MDS and the prognostic values [3]Epigenetic RegulatorsTET2EZH2ASXL1DNMT3AIDH1/IDH2Spliceosomal genesSF3B1U2AF1SRSF2ZRSR2Cytoplasmic tyrosine kinasesJAK2Signaling moleculesSETBP1NRASTranscriptional factorsETV6RUNX1Tumor suppressorsTP53ROBO1/ROBO2Chromatid cohesionSTAG2

Paper: PMC6241340
